Paper: PMC11802352
Gene lists read by software from the paper's tables and supplementary files (Rummagene). Names were converted to human gene symbols, whatever the organism studied; row order is not kept.

Column: 1672-9145-2025-57-1-3.nxml--Molecular_target
Genes (10): ATM, CEP290, CFTR, DMD, MFSD8, SCN1A, SMN2, SOD1, TTR, USH2A
